Paper: PMC5645505
Gene lists read by software from the paper's tables and supplementary files (Rummagene). Names were converted to human gene symbols, whatever the organism studied; row order is not kept.

Column: fneur-08-00546.nxml--Gene_symbol
Caption: shaker-plate to equilibrate the temperature and increase yields and then at room temperature for **2**  Genes, gene symbols, and references in the present seriesCATCTSCCTSSCD4CD44CD8ACCL5CCR5CXCR5CSF1RCSF3RCLEC7ACXC8GAPDHINPP5DITGB2ITGB4ICAM-1ICAM-5INFGIL1BIL10IL10RAIL10RBIL6IL6STCD2LFA-1CCL3MARCH9CCL2MMP9SPP1PD1L2SELLSOD1SOD2TRBC1TIMP-1TIMP-2TLR2TLR3TLR4TLR7TGFB1TGFB2TNFRSF1TNFAVEGFAGUS-β
Genes (42): CSF1R, IL6ST, GAPDH, ITGB4, CTSS, CXCR5, MARCHF9, TLR4, CCL2, TGFB2, TLR7, INPP5D, CD44, CAT, CTSC, IL6, SPP1, CCL3, SOD1, CCR5, TGFB1, SOD2, CSF3R, ICAM1, CD4, CD8A, VEGFA, ICAM5, CCL5, IL10, TLR3, SELL, ITGB2, TNF, IL10RA, IL10RB, CLEC7A, TIMP1, TLR2, CD2, IL1B, MMP9
